Paper: PMC9912524
Gene lists read by software from the paper's tables and supplementary files (Rummagene). Names were converted to human gene symbols, whatever the organism studied; row order is not kept.

Column: 12885_2023_10616_MOESM2_ESM.xls-Table_S2-Table_S2_The_gene_sets_for_the_cancer-immunity_cycle_analysis
Caption: The cancer-immunity cycle, including seven steps based on specific marker gene sets (Supplemental Table **2**)  Additional file 2: Supplemental Table 2. The gene sets for the cancer-immunity cycle analysis
Genes (177): TNFRSF9 TAP1 HSPA9 TLR8 CCL7 HSPA13 CTLA4 TNFRSF14 CALR CCL20 HSP90B1 CADM1 SLAMF9 IFNA17 HSPA12A CCL22 ICAM1 CXCL11 CD160 TLR4 BTLA TNFSF8 IRF5 CCR5 TLR3 CCR10 HSPA12B CX3CL1 IFNA14 RAET1E TIGIT HMGB1 CXCL5 TLR1 IFNB1 CD28 IFNA4 IFNA10 NOS2 VSIR PDIA3 HSP90AB1 IL2 TNF ANXA1 IFNA21 CD274 TP53 HSPA1B IDO1 IFNA6 B2M TLR6 CXCL8 TLR2 IDO2 SLAMF6 CCR4 CCL17 CXCL6 IL1B CD3D CD70 IFNA16 ARG2 CD48 TNFSF18 CCL21 HSP90AA1 TNFSF4 HSPA5 IL4 IFNA7 GZMB CXCL3 IL12A HSPA8 CXCL16 LGALS9 MICA DNMT1 LAG3 KLRK1 SMC3 BIRC5 CCL5 IL1A ITGB2 CD226 SLAMF8 CXCR4 CD40LG IFNA8 IFNA2 CCL2 CCR7 CCL24 PRF1 CCL3 TNFSF9 TNFRSF25 IFNG EZH2 STAT1 TLR7 CCL4 CD2 TNFSF15 CCL11 LAIR1 SLAMF7 NOS1 PDCD1 CSF1 CXCL2 IFNA1 TNFRSF4 CCR6 TLR10 NOS3 CXCL10 CXCR5 HSPA4 PDCD1LG2 IL12B VTCN1 CD58 IFNA5 TGFB1 NT5C ICOSLG HSPA14 HAVCR1 TLR5 TLR9 IFNE MDM2 HSPA2 CD247 MICB CD40 CCL26 CD27 HSPA1A VEGFA EDNRB TIMD4 CXCL1 CCL1 KLF2 TNFSF14 ARG1 HLA-A CD244 TNFRSF18 RAET1G IFNA13 CRTAM MAGEA4 ICOS HAVCR2 NECTIN3 CCL28 CD3G CXCL12 CXCL13 CCL19 CD3E TNFRSF8 IL10 SLAMF1 IL13 CXCR3 CXCR2 HSPA6 CXCL9 IFNW1

Column: 12885_2023_10616_MOESM5_ESM.xlsx-Table_S4-Unnamed_1
Caption: and immune cells. The majority of the cancer-related immune cell scores for B cells, CD**4**  Additional file 5: Supplemental Table 4. Correlation analysis between STON1 and relate genes and markers of immune cells in KIRC by cBioportal database
Genes (41): STAT1 CCL2 HLA-DQB1 STAT5B HLA-DRA GATA3 HLA-DPA1 CTLA4 STAT4 FOXP3 STAT5A CD2 KIR3DL1 IL13 STAT3 CD163 CD8A KIR2DL3 CCR8 IL17A CCR7 IL21 CD79A MS4A4A GZMB IL10 KIR2DL1 CD86 CD8B CD3D LAG3 KIR3DL3 CD68 KIR3DL2 CD3E HLA-DPB1 STAT6 IRF5 VSIG4 BCL6 CD19
